Paper: PMC11973070
Source: Rummagene, which extracts columns of genes from supplementary tables. Genes are given as human symbols even where the study used another organism, and not in the table's order.

Column: fnut-12-1550880.nxml-Table_1-Target_gene
Genes (6): GAPDH SOD1 AQP4 AQP3 AQP1 AQP2
